Paper: PMC11080270
Gene lists read by software from the paper's tables and supplementary files (Rummagene). Names were converted to human gene symbols, whatever the organism studied; row order is not kept.

Column: 12882_2024_Article_3592.nxml-Table_1-Protein_Abbreviation
Genes (12): AGTRAP, CDH6, DOCK10, ERP29, GP6, HLA-DMB, IARS1, MVK, NDUFS1, QSOX1, ROBO4, SRSF3
